Paper: PMC8018001
Source: Rummagene, which extracts columns of genes from supplementary tables. Genes are given as human symbols even where the study used another organism, and not in the table's order.

Column: BPA-31-20-s003.docx-0-ACAN
Caption: Supplementary Material  Click here for additional data file
Genes (14): APC, AKT2, AKT3, ATRX, BCOR, ATM, ARID2, BAP1, ARID1A, BRAF, ACVR1, BCORL1, AOX1, AKT1

Column: BPA-31-20-s003.docx-0-CACNG6_promoter_only
Caption: Supplementary Material  Click here for additional data file
Genes (14): CDKN2A, CIC, CHEK2, CREBZF, CSNK2B, DAXX, CTDNEP1, DDX3X, COL6A3, CBL, CDKN2C, CDKN2B, CDK6, CTNNB1

Column: BPA-31-20-s003.docx-0-DNMT3A
Caption: Supplementary Material  Click here for additional data file
Genes (14): GABRA6, FGFR3, EEF1A1, GNA11, EZH2, F5, FGFR2, GNAQ, GLI3, GLI2, FGFR1, EGFR, GNAS, FUBP1

Column: BPA-31-20-s003.docx-0-GPS2
Caption: Supplementary Material  Click here for additional data file
Genes (14): KDM5A, IDH1, JAK2, KDM5B, H3-3A, H3C2, IDH2, HDAC2, KDM4D, IL4R, HMCN1, H3C3, KDM5C, HDAC9

Column: BPA-31-20-s003.docx-0-KDM6A
Caption: Supplementary Material  Click here for additional data file
Genes (14): KMT2B, LAMA4, KMT2D, MAP2K1, KDM6B, LRP1B, KRAS, LDB1, KLF4, KMT2C, MLH1, MDM2, KEL, LZTR1

Column: BPA-31-20-s003.docx-0-MSH2
Caption: Supplementary Material  Click here for additional data file
Genes (14): NF2, MSH3, MSH6, NRAS, MYC, MUC17, MYBL1, NOTCH1, NF1, NIPBL, NOTCH2, MYB, NUP210L, MYCN

Column: BPA-31-20-s003.docx-0-OTX2
Caption: Supplementary Material  Click here for additional data file
Genes (14): PPM1D, PIK3R1, PDGFRA, PMS1, POLE, PLCG1, PIK3C2G, PIK3C2B, POT1, PIK3CA, PRKAR1A, PARP1, PIK3R2, POLR2A

Column: BPA-31-20-s003.docx-0-PTCH1
Caption: Supplementary Material  Click here for additional data file
Genes (14): SEMG1, SDHC, SDHD, PTCH2, RELA, PTPN11, RAF1, PTEN, PTPRD, RB1, QKI, SDHB, RPL5, SDHA

Column: BPA-31-20-s003.docx-0-SETD2
Caption: Supplementary Material  Click here for additional data file
Genes (14): SNCAIP, TEP1, STAG2, STAT3, SOS1, SMARCE1, SUFU, SHH, SMARCB1, SMARCA4, SHOC2, SMO, TERF1, TCF12

Column: BPA-31-20-s003.docx-0-TERT_with_promoter
Caption: Supplementary Material  Click here for additional data file
Genes (13): TPTE2, TET2, WT1, TET1, WRN, ZBTB20, YAP1, TSC2, TP53, TRPA1, ZMYM3, TRAF7, TSC1

Column: BPA-31-20-s003.docx-1-AFAP1
Caption: Supplementary Material  Click here for additional data file
Genes (9): BRAF, BTBD1, C8orf34, BCAN, AGBL4, ZFTA, ATG7, BIRC5, BEND2

Column: BPA-31-20-s003.docx-1-CLCN6
Caption: Supplementary Material  Click here for additional data file
Genes (9): DIP2C, EGFR, EWSR1, ESR1, ETV6, ELAVL3, CLIP2, DDX31, CXXC5

Column: BPA-31-20-s003.docx-1-FAM118B
Caption: Supplementary Material  Click here for additional data file
Genes (9): FAM131B, FGFR3, FGFR1, FYCO1, FOXR2, FLI1, GFI1B, FXR1, GFI1

Column: BPA-31-20-s003.docx-1-GLI1
Caption: Supplementary Material  Click here for additional data file
Genes (7): MAMLD1, KIAA1549, MKRN1, MACF1, GNAI1, MMP16, MET

Column: BPA-31-20-s003.docx-1-MN1
Caption: Supplementary Material  Click here for additional data file
Genes (9): NACC2, NAV1, MYC, MYB, MST1R, MYBL1, NAB2, NDRG1, NELFE

Column: BPA-31-20-s003.docx-1-NFASC
Caption: Supplementary Material  Click here for additional data file
Genes (9): PKD1, NRF1, NTRK1, PCDHGA1, NTRK2, PRKCA, PDGFRA, NTRK3, PCSK5

Column: BPA-31-20-s003.docx-1-PTPRZ1
Caption: Supplementary Material  Click here for additional data file
Genes (8): RAF1, RECK, RNF130, RELA, QKI, SEPTIN14, SLIT1, SLC44A1

Column: BPA-31-20-s003.docx-1-SRGAP3
Caption: Supplementary Material  Click here for additional data file
Genes (10): TACC1, TFG, VCL, TPM3, TACC3, STAT6, YAP1, NSD2, UBE2J2, ST6GAL1
